Source: Rummagene, which extracts columns of genes from supplementary tables. Genes are given as human symbols even where the study used another organism, and not in the table's order.

Genes (33): ALK, BCOR, CAMTA1, CD74, CLTC, CREB3L2, DDIT3, EPB41L2, ETV4, FGFR3, FOS, FUS, GREB1, IGFL2, KMT2A, MAMLD1, MET, NAB2, NFATC2, NRG1, NUTM2A, PDGFB, PRRX1, RBPMS, SERPINE1, SND1, SSX1, TAF15, TFCP2, TPM3, UCK2, WT1, ZNF384
Column: CJP2-10-e12375-s001.pdf-0-ACLY

Genes (33): ASPSCR1, BCORL1, CAND1, CDH11, COL1A1, CREBBP, DNAH17, EPC1, ETV6, FLI1, FYN, GRM1, IRX2, LMNA, MBTD1, MTHFD1, NCOA1, NFIB, NTRK1, NUTM2B, PATZ1, PDGFD, PTCH1, RELA, SFPQ, SNRNP25, SSX2, TAFA2, TFE3, TPM4, USP6, WWTR1, ZNF444
Column: CJP2-10-e12375-s001.pdf-0-ACTB

Genes (33): ARHGEF2, BRAF, CARS1, CDH17, COL6A3, CSF1, DNMT1, EPC2, EWSR1, FN1, GCGR, HECTD4, JAZF1, LRP1, MEAF6, MYB, NCOA2, NOC4L, NTRK2, PAX3, PHF1, RAD51B, RET, SLC39A5, SP3, SSX4, TCF12, TFG, TRIO, VCAM1, YAP1, ZFP36, ZNF521
Column: CJP2-10-e12375-s001.pdf-0-ACTG2

Genes (31): ADGRF5, ATF1, BRD8, CCDC157, CDH18, COP1, CTDP1, E2F1, ERG, FEV, FOSB, GLI1, HEY1, KDM2A, MED12, MYBL1, NCOR2, NONO, NTRK3, PAX7, PLAG1, RAF1, RNF130, SLC3A2, SRF, STAT6, TEAD1, THBS1, TRPS1, VCP, YWHAE
Column: CJP2-10-e12375-s001.pdf-0-ACVR2A

Genes (31): BAG4, BTBD9, CCDC170, CIC, CREB1, CTNNB1, EML4, ESR1, FGFR1, FOXO1, GLIS3, HMGA2, KDM6A, MAML2, MEF2A, MYH9, NDRG1, NPEPPS, NUTM1, PBX1, POU5F1, RANBP2, ROS1, SMARCA2, SS18, SUZ12, TERT, TMPRSS2, TTC28, VGLL2, YY1
Column: CJP2-10-e12375-s001.pdf-0-ADAP2

Genes (32): BCLAF1, CCNB3, CITED2, CREB3L1, CYBRD1, DUX4, EP400, ETV1, FGFR2, FOXO4, GLT8D2, IGF2, KLF17, MAML3, MEIS1, MYLK, NFATC1, NR4A3, NUP210L, PBX3, PRDM10, RBFOX2, SDC4, SMARCA5, SS18L1, TACC1, TESPA1, TNC, TTYH3, VMP1, ZC3H7B, ZFTA
Column: CJP2-10-e12375-s001.pdf-0-AHRR

Paper: PMC11044156
